Paper: PMC6590258
Gene lists read by software from the paper's tables and supplementary files (Rummagene). Names were converted to human gene symbols, whatever the organism studied; row order is not kept.

Column: fphar-10-00688.nxml--Gene_symbol
Caption: genes were revealed to be differentially expressed in platelet in EtOAc extract group ( **Table 1**)  The top different 50 genes of platelet expression between the ethyl acetate extract group and blank groupPRKACGPRKCAADCY5PLCB2PLCB4NFKB1TJP1CTNNB1ENPP3GLB1GJA1ADCY4CYP2C9CDC42MAPK10MAPK8CYP4A11PIK3CGNT5EPTGS1STAT1PIK3R1PLD2PIK3CDMAOBGSK3BMAPK11MAPK14EGFRVEGFAATF4CRKLPPP2CBPPP2R1AGBAIMPAD1HK2HK3CYP3A4ITGB2UGT2B7SMAD3RAF1CYP2B6PLB1ACAA2GNAI1GNAI2GNAQ
Genes (49): PLD2 GLB1 GNAI1 MAPK14 NFKB1 HK2 ENPP3 CDC42 ADCY5 PPP2CB MAPK8 GBA1 CYP2C9 PLCB4 PRKCA NT5E GNAQ ITGB2 PIK3CG CYP2B6 GSK3B CYP4A11 CRKL PTGS1 EGFR PIK3CD VEGFA GJA1 RAF1 MAPK10 ATF4 CYP3A4 GNAI2 PLCB2 BPNT2 CTNNB1 HK3 ADCY4 ACAA2 UGT2B7 PIK3R1 PLB1 PRKACG SMAD3 PPP2R1A TJP1 MAOB STAT1 MAPK11
